Source: Rummagene, which extracts columns of genes from supplementary tables. Genes are given as human symbols even where the study used another organism, and not in the table's order.

Genes (285): ABL2, ACAT2, ACBD6, ACTA2, ADAM15, AHCYL1, AKR1C3, AKT3, ALDOA, AMPD3, ANK3, ANKRD36, ANKRD36C, ANLN, ANP32E, APLP1, APLP2, ARHGEF17, ARRDC3, ASPM, ATP2C1, ATP6V1G1, AURKA, BCL9L, BGN, BIRC5, BLZF1, BROX, C12orf76, C1R, C1S, C5orf15, CA11, CACYBP, CAMK1D, CAMLG, CANX, CCDC18, CCDC80, CCL2, CCN2, CCNA2, CD276, CD63, CD81, CDCA3, CDCA8, CDKN2A, CDKN3, CEMIP, CENPE, CENPF, CEP350, CHD1L, CHML, CHMP4B, COL6A1, COL8A1, COMT, CSNK1D, CSNK1E, CSRP1, CXCL8, CXXC5, DDIT4, DDX46, DHPS, DHRS1, DIAPH3, DLGAP5, DNMT1, DPYSL2, DPYSL3, DTL, DUSP6, EFEMP1, ELK3, ENAH, EPN2, ERRFI1, FAM162A, FAM20C, FDPS, FOLR3, FOXL1, FXN, GALNT10, GARRE1, GLG1, GNS, GPATCH4, GRIPAP1, GRN, GSN, H2AX, HDAC7, HJURP, HLA-A, HLA-C, HNRNPA2B1, HSPH1, IER3, IER5, IFITM3, IL6ST, ILF2, INHBA, INSIG2, IRF2BPL, ITGA11, ITGAV, ITGB5, ITM2B, ITPA, JTB, JUNB, JUP, KIF11, KIF14, KIF20A, KIF20B, KIF23, KIF4A, KLC1, KLF13, KNL1, LMNA, LMNB1, LOXL1, LOXL2, LPP, LTBP3, LTBP4, LTV1, MAPK3, MAPKAPK3, MAX, MCM4, MEIS3, MGAT4B, MKI67, MMP14, MORF4L1, MRC2, MRPL24, MT-ATP8, MT-CO3, MT-ND1, MT-ND6, MT1E, MT2A, MXI1, MXRA7, NCAPG, NDC80, NDRG1, NEK2, NFASC, NFKBIA, NIBAN2, NOB1, NPC2, NQO1, NR2F1, NUCB1, NUCKS1, NUDT22, NUF2, NUSAP1, P4HA2, P4HB, PABPC1, PACS1, PDCL3, PDIA6, PEA15, PFKL, PJA2, PLAAT4, PLAC9, PLAT, PLOD1, PNPLA2, POFUT4, POLR2L, PPP1R10, PRPF40A, PRR11, PRRC2C, PRSS23, PSAP, PSMB4, PSMD14, PTPN14, PTTG1, PTX3, PXDN, RAB2B, RANBP1, RFC2, RNF14, RNF152, RO60, RPL10, RPL10A, RPL15, RPL37A, RPL5, RPL7, RPL7A, RPS13, RPS17, RPS29, RPS3, RPS6KA2, RPS8, RRAS, RRM2, RTL8A, RTN3, RYBP, S100A11, SAT1, SCG2, SCG5, SEC61G, SERF2, SERPINB2, SERPINE2, SESN2, SEZ6L2, SFPQ, SFT2D2, SIGMAR1, SLC25A16, SLC25A37, SLC29A1, SLC39A13, SMC4, SMG7, SNAPC2, SND1, SNX18, SPAG7, SPARC, SPDL1, SPSB1, SSH1, SUCO, TAB3, TBC1D20, TCTN1, TGFB1, TGM2, THBS1, TIMM23, TK1, TOP2A, TOX2, TPCN1, TPM2, TPM3, TPR, TPT1, TPX2, TRAK2, TRIB2, TRIM14, TTC3, TXN, TYRO3, UBE2H, UFC1, UNC119B, USP14, VAMP5, VCAN, VEGFA, WDR45B, WSB1, YTHDF3, ZBTB41, ZCCHC24, ZNF207, ZNF724
Column: NIHMS1653685-supplement-1653685_SuppTable3.xls-RPE1_BRCA1KO_sgNegVSsgALC1-gene
Caption: depleted delp53 BRCA1−/− hTERT-RPE1 and BRCA2−/− DLD1 cells revealed no consistent gene expression changes (**Supplementary Table3**)

Paper: PMC7880902
